Paper: PMC6344516
Source: Rummagene, which extracts columns of genes from supplementary tables. Genes are given as human symbols even where the study used another organism, and not in the table's order.

Column: 41598_2018_36314_MOESM1_ESM.docx-3-Abbreviation
Caption: from TCMID database and finally got 214 different kinds of herbal compounds (Supplement Table **S1**)  Supplementary Information
Genes (199): ABCA3, ABCB1, ABCB11, ABCC1, ABCC10, ABCC11, ABCC2, ABCC3, ABCC4, ABCC5, ABCG2, ABL1, ABL2, ACE, ACSL4, ADRA1A, ADRA1B, ADRA1D, ADRA2A, ADRA2B, ADRA2C, ADRB1, ADRB2, ALB, AOX1, AR, ATIC, ATP4A, C1QA, C1QB, C1QC, C1R, C1S, C3, C4A, C4B, C5, CA2, CACNA1A, CACNA1C, CACNA1D, CACNA1H, CACNA1S, CACNA2D1, CACNB2, CACNG1, CALM1, CD80, CD86, CES1, CES2, CSF1R, CYP11A1, CYP11B1, CYP11B2, CYP1A1, CYP1A2, CYP1B1, CYP2A6, CYP2B6, CYP2C18, CYP2C19, CYP2C8, CYP2C9, CYP2D6, CYP2E1, CYP2J2, CYP3A4, CYP3A5, CYP3A7, DDR1, DHFR, EDNRA, EDNRB, EPHA2, F2, FCGR1A, FCGR2A, FCGR2B, FCGR2C, FCGR3A, FCGR3B, FGFR1, FGFR2, FGFR3, FLT1, FLT3, FLT4, FMO3, FOLR1, FYN, GGH, GJA1, GSTA1, GSTA2, GSTM1, GUCY1A2, HIF1A, HMGCR, HPRT1, HSD11B1, HTR2A, HTR3A, HTR4, IL6R, IMPDH1, IMPDH2, KCNA1, KCNH2, KDR, KIT, LCK, LTA4H, LYN, MMP2, MMP9, MS4A1, MTHFR, NDUFC2, NPPB, NQO2, NR3C1, NR3C2, NTRK1, OPRD1, OPRK1, OPRM1, ORM1, P2RY12, PDE11A, PDE4A, PDE4B, PDE4C, PDE4D, PDE5A, PDE6G, PDE6H, PDGFRA, PDGFRB, PGD, PGR, PLAT, POMC, PPARD, PPARG, PTGER1, PTGIR, PTGIS, PTGS1, RET, RHOB, SELE, SERPINA6, SHBG, SLC12A1, SLC15A1, SLC15A2, SLC16A1, SLC19A1, SLC22A1, SLC22A11, SLC22A2, SLC22A5, SLC22A6, SLC22A7, SLC22A8, SLC46A1, SLC6A4, SLC7A11, SLCO1A2, SLCO1B1, SLCO1B3, SLCO1C1, SLCO2A1, SLCO2B1, SLCO3A1, SLCO4C1, SNAP25, SRC, STAT5B, TLR7, TLR9, TNFSF13B, TOP2A, TPMT, TYMS, UGT1A1, UGT1A10, UGT1A3, UGT1A6, UGT1A7, UGT1A8, UGT1A9, UGT2B15, UGT2B7, VCAM1, VEGFA, XDH, YES1

Column: 41598_2018_36314_MOESM1_ESM.docx-4-Abbreviation
Caption: from TCMID database and finally got 214 different kinds of herbal compounds (Supplement Table **S1**)  Supplementary Information
Genes (43): ATG5, BLK, BLTP3A, CD247, COL1A2, CSK, CTLA4, CYBA, CYP1A1, CYP2C19, CYP2C9, CYP2E1, DNPEP, EHF, ESYT1, FN1, GRB10, HLA-DPA1, HLA-DPB1, HLA-DQA1, HLA-DQB1, HLA-DRA, HLA-DRB1, IKZF3, IRF5, IRF7, IRF8, ITGAM, JAZF1, KIAA0319L, NMNAT2, NOTCH4, PSORS1C1, PXK, RHOB, RPL41, SAMD9L, SOX5, STAT4, TNFAIP3, TNFSF4, TNIP1, TNPO3

Column: 41598_2018_36314_MOESM1_ESM.docx-4-Abbreviation_1
Caption: from TCMID database and finally got 214 different kinds of herbal compounds (Supplement Table **S1**)  Supplementary Information
Genes (42): ACE, AIF1, AIRE, C2, C4A, CCL5, CCR7, CD22, CD86, CX3CR1, CXCL8, CYP2D6, ENG, HLA-DRB4, HLA-DRB5, IL10, IL13, IL13RA2, IL1A, IL1B, IL1R1, IL1RN, IL2, IL23A, IL6, KDR, LTA, MMP1, MTHFR, NAT2, NOS2, NOS3, PDGFB, PTPN22, PTPRC, SPARC, TAP1, TAP2, TGFB1, TNF, TNFRSF1B, VEGFA

Column: 41598_2018_36314_MOESM1_ESM.docx-4-Abbreviation_2
Caption: from TCMID database and finally got 214 different kinds of herbal compounds (Supplement Table **S1**)  Supplementary Information
Genes (39): BANK1, CCL2, CCL7, CCN2, CD19, CD28, CENPC, CXCL12, ESR1, ESR2, EXOSC10, EXOSC9, FAS, FBL, FBN1, FLT1, FXR1, GDF6, HIF1A, HTR2A, IFNG, IL10RB, IL23R, LBR, PDGFRB, PF4, POLR3A, PYGM, RPL7, RPP30, RPP38, SDC2, SMAD3, SMAD7, SPAG9, TBX21, TEX101, TGFB1, ZNRD2

Column: 41598_2018_36314_MOESM1_ESM.docx-5-Abbreviation
Caption: from TCMID database and finally got 214 different kinds of herbal compounds (Supplement Table **S1**)  Supplementary Information
Genes (10): ACE, CYP1A1, CYP2C19, CYP2C9, CYP2D6, CYP2E1, HIF1A, HTR2A, MTHFR, VEGFA
